Gene lists read by software from the paper's tables and supplementary files (Rummagene). Names were converted to human gene symbols, whatever the organism studied; row order is not kept.

Genes (28): ACAA1 ACOX1 AGPS AGT AMACR CAT DAO DBP DECR2 DHRS4 EHHADH GNPAT GSTK1 HAAO HACL1 HMGCL MVK NUDT19 PAOX PHYH PIPOX PMVK PRDX1 PRDX5 SCP2 SLC27A2 SOD1 XDH
Column: evx250.nxml--Abbr
Caption: beta-oxidation of fatty acids (Speijer 2017), which seems to be widely distributed in alveolates (**table 2**)  Metabolic Inventory of Peroxisomal Pathways in Eight Alveolate SpeciesHPCL2PHYHAMACRACOXaDBPSCPXPBEACAA1PDCRECHABCDACSLVLACSPTENUDT19AGTDAOaIDHPAOXaPIPOXaHMGCLHAOaCATSODaINOSPRDX1PRDX5GSTK1DHAPATAGPSFARXDHaDHRS4MVKPMVK

Paper: PMC5755239
